Gene lists read by software from the paper's tables and supplementary files (Rummagene). Names were converted to human gene symbols, whatever the organism studied; row order is not kept.

Genes (808): AAMP, ABCA1, ABCA10, ABCA12, ABI1, ACAD9, ACAP2, ACO1, ACSM2A, ACSS3, ACTN2, ADAMTS16, ADAMTSL4, ADGRA3, ADGRB3, ADGRF3, AFG2A, AHNAK, AHNAK2, AIDA, AIP, AKAP9, AKR1C4, AKT1, ALDH16A1, ALS2, AMPH, ANK3, ANKFN1, ANKH, ANKHD1, ANKHD1-EIF4EBP3, ANKRD12, ANKRD18B, ANKRD36, ANKRD6, ANLN, ANO1, ANO5, ANPEP, AOPEP, AP1B1, AP3B1, AP4B1, APAF1, APPL1, AR, ARFGEF1, ARHGAP24, ARHGAP45, ARHGEF18, ARID5B, ARMH3, ASNS, ATF2, ATIC, ATP11B, ATP4B, ATXN7, BAZ2B, BCAS3, BCL9L, BCLAF1, BCR, BLTP1, BNC2, BPTF, BRAP, BSN, C16orf89, C2CD5, C3, CABIN1, CACNA1G, CACNB2, CAMSAP1, CAMTA1, CAND2, CATIP, CCDC18, CCDC181, CCDC191, CCDC62, CCDC66, CCDC87, CCDC90B, CCDC9B, CCL13, CCSER2, CCZ1B, CDC42BPA, CDK11A, CDK11B, CDK17, CDK5RAP2, CDKL5, CDON, CELF5, CEP170B, CEP192, CEP295, CEP350, CEP78, CHKB, CHL1, CHRM2, CHRM3, CIMAP2, CLDN18, CLEC16A, CLEC18B, CLK1, CLPB, CLUL1, CMSS1, CMTR2, CNTN4, CNTNAP3B, CNTNAP4, COASY, COG2, COL15A1, COL3A1, COL4A1, COL4A3, COL5A2, COL7A1, COMMD3, COMMD3-BMI1, COPG2, COPS3, CPAP, CPB1, CPNE2, CPOX, CPSF1, CPT1A, CR1, CR2, CRACR2A, CREBBP, CRELD1, CSF2RB, CSMD1, CSN3, CSPG4, CSPG5, CSRNP1, CTAGE8, CTDP1, CTDSPL, CTH, CUX2, CWC27, CYB5R5, CYBB, CYP26A1, CYP2B6, CYP4B1, CYTH1, DAB2IP, DAW1, DBN1, DCAF1, DCAF13, DCAF4, DCBLD1, DCDC2C, DCK, DCTN1, DCUN1D1, DDX10, DDX50, DDX51, DDX6, DENND10, DEPDC1, DERA, DGKG, DHFR, DHTKD1, DHX16, DHX29, DHX32, DHX36, DHX38, DIDO1, DISP3, DIXDC1, DKK1, DKK3, DKKL1, DLGAP5, DLX6, DMGDH, DNAH1, DNAH2, DNAH3, DNAH8, DNAJA4, DNAJB1, DNAJC1, DNAJC18, DNM1, DPP10, DPP6, DPYD, DROSHA, DSC3, DST, DTD1, DTX3, DUOX1, DYNC2H1, DYNC2I1, DYSF, DZIP1L, EEA1, EFCAB3, EFCC1, EID2, EIF2AK1, EIF4A1, EIF4G1, ELAPOR1, ELAVL3, EPB41L4A, EPHA4, EPPK1, EPRS1, ERP44, ESRRA, ESYT1, EXOSC3, EXPH5, F12, F8, FAM13C, FAM167B, FAM186B, FBLN7, FBN1, FBN2, FBXL3, FBXO9, FCSK, FGD3, FGFR2, FILIP1L, FMN1, FNBP1, FNDC3B, FOXA3, FOXP1, FOXP2, FPGT-TNNI3K, FRMD6, FRMD7, FSIP1, FUT8, GABPB1, GABRB2, GADD45B, GADD45G, GAL3ST3, GALR2, GARIN4, GATA6, GATAD2B, GBA1, GCC2, GCLC, GDI1, GEN1, GGPS1, GIPC3, GLS2, GNAT3, GORASP1, GPI, GPR107, GPR18, GRAMD4, GREB1, GRIN1, GRIN2B, GRM6, GSAP, GSDMB, GTF2IRD1, GTPBP4, GZMA, H2AZ2, H2BC15, HABP4, HACD3, HCST, HEATR5A, HEATR5B, HEATR9, HECTD1, HENMT1, HERC1, HHLA1, HIP1R, HIPK1, HMCN1, HOXC10, HOXC8, HPDL, HSDL2, HSPA4L, IARS2, IDE, IGFLR1, IGSF9, IL1RAPL1, IL31RA, IL32, IL36R, IL40, IMPDH1, INPP5K, INSR, INTS14, IQSEC1, IQUB, ISLR, ITGB3BP, ITIH6, ITPR1, ITPR2, JAKMIP2, JARID2, JPH1, JTB, KALRN, KANK2, KAT2A, KAT6A, KCND1, KCNQ2, KDM3A, KDM5A, KDM6B, KDM7A, KHSRP, KIAA1217, KIF13B, KIF18B, KIF1A, KIF21A, KIF24, KIF6, KLHL31, KLK15, KMT2C, KRT13, KRT16, KRT32, KRT74, KRTAP5-4, LAMA1, LAMA5, LAP3, LARP4, LCOR, LCT, LGALS4, LGR4, LIMK1, LIX1L, LMCD1, LNPK, LOXL2, LRRC4, LRRC41, LRRIQ1, LRRN4, LTB4R, LTBP1, LYST, MACF1, MAGEA11, MAGI1, MAN2C1, MAPK4, MARCO, MATCAP1, MAU2, MBTPS1, MCCC2, MCF2L2, MDM4, ME1, ME3, MED12, MED13, MED13L, MED23, MELTF, METTL25, METTL25B, MEX3A, MFSD1, MKI67, MLX, MND1, MNDA, MPHOSPH9, MRC1, MRPL46, MRPS5, MSH3, MTERF3, MTMR4, MTMR6, MTUS1, MUC12, MUC17, MUC4, MUC5B, MUC6, MVB12A, MVP, MYBPC1, MYH1, MYH4, MYH7B, MYLK3, MYO10, MYO15A, MYO1C, MYOM2, N4BP3, NAT10, NBPF12, NCKAP5, NCOA6, NDRG3, NDUFA13, NEB, NEDD4, NEK1, NEK3, NEK7, NELL1, NELL2, NEMF, NEURL2, NFATC4, NFRKB, NHSL1, NIN, NIPSNAP3B, NLE1, NLRP3, NME8, NNT, NPAS3, NPNT, NSMCE2, NSRP1, NT5DC1, NUDCD1, NUDT1, NUFIP2, NUP85, NUP98, NVL, OR2J3, OR51A4, OR51G1, OR5D16, OR9G4, OSBPL5, OSBPL6, PAM, PAN2, PANX1, PARP1, PATJ, PCDH17, PCLO, PCNX2, PCSK9, PDE3B, PDE6G, PDLIM7, PDS5B, PDXDC1, PDZD2, PER1, PER2, PFKFB3, PFKM, PFN2, PHF11, PHGDH, PHYHD1, PHYHIPL, PIWIL1, PKHD1, PKP1, PLA2R1, PLCD1, PLEKHA7, PLEKHF2, PLEKHG1, PLEKHG2, PLPPR3, PLXNB1, PML, PNISR, PNMA8B, PNPLA7, POGZ, POLA1, POLR3A, POP1, POSTN, PPARG, PPEF1, PPP1R13B, PPP1R16A, PPP1R26, PPP2CB, PPP3CB, PPP4R4, PRAMEF19, PRDM16, PREX2, PRF1, PRKACG, PRKAG1, PRKCA, PRMT1, PROM1, PRR5, PSD, PSD3, PSEN2, PSTPIP2, PTBP2, PTGES3, PTGS2, PTK2, PTPN12, PTPRD, PTPRN2, PTPRT, PTPRU, PTX4, PXDNL, QSOX1, RACGAP1, RAD54L2, RAI1, RALGAPA1, RAPH1, RBBP5, RBM27, RBM34, RC3H1, RELL2, RERE, RERG, REV3L, RFX7, RGS2, RGS3, RHD, RHOD, RLN1, RMI1, RNF139, RNF17, RPAP3, RPL21, RPL36A, RPL36A-HNRNPH2, RPL7L1, RRP15, RRP7A, RS1, RSPO1, RSRC2, RSU1, RTBDN, RTKN, RYR1, RYR2, SALL2, SAP130, SCAF1, SCAF8, SCN4A, SCN7A, SCN9A, SEC62, SEMA3D, SEMA6A, SENP1, SESN3, SETD5, SETDB1, SF3A2, SFTPB, SGSM3, SH2B3, SH2D4A, SH3GLB1, SHPRH, SIGLEC1, SIN3B, SIPA1L1, SIPA1L2, SKAP1, SLC12A3, SLC12A6, SLC12A8, SLC23A3, SLC24A3, SLC25A2, SLC25A24, SLC25A47, SLC30A1, SLC38A11, SLC47A2, SLC4A11, SLC4A8, SLC6A2, SLC9A3, SLC9A9, SLC9B2, SLCO1B3, SLK, SMAD1, SMARCAD1, SMARCC2, SNTN, SOCS3, SORBS1, SOS1, SP100, SP110, SP2, SPAG17, SPATA22, SPATA2L, SPATA7, SPCS3, SPEM2, SPINT1, SPNS2, SPON1, SPRY2, SPTBN5, SREK1, SRGAP1, SRGAP2, STAG3, STARD8, STAT1, STAU2, STIM1, STK39, STOX1, STRIP1, SUPT16H, SVEP1, SYNE1, SYNE2, SYNPO2, SYT3, SYT9, TACC2, TACR3, TANC2, TARBP1, TBC1D22B, TBC1D23, TBC1D30, TCERG1, TCHH, TDP1, TEAD4, TENT5A, TERB1, TEX13A, TEX38, TFR2, TGFBRAP1, TIAM2, TKT, TLE4, TLL2, TLR4, TM2D1, TM4SF1, TMC1, TMEM132D, TMEM169, TMEM219, TMEM39A, TMPRSS15, TMPRSS7, TMTC3, TNFRSF13B, TNNI3K, TNRC18, TNRC6C, TOGARAM1, TOP1, TP53BP1, TPRG1, TPTE2, TRAF5, TRAPPC3, TRAPPC6B, TRIM52, TRIM67, TRIM77, TRPA1, TRPM7, TRRAP, TSHB, TSHZ1, TTC17, TTK, TTN, TUBD1, TUBGCP2, TUT1, TUT7, UBE2K, UBE2Q1, UBFD1, UCHL1, UGT2B28, UHRF2, ULBP1, ULK3, UNC80, UROC1, USP13, USP20, USP48, UTP4, UXS1, VIPR2, VLDLR, VPS11, VPS13C, VPS29, VPS50, VSTM1, VWDE, WAC, WASHC4, WDR11, WDR26, WEE2, WHAMM, WNK1, WNT11, WNT16, WRN, XIRP2, YEATS2, YIF1A, ZBTB25, ZBTB41, ZC3H3, ZC3H7A, ZDBF2, ZFP2, ZFR, ZFYVE16, ZFYVE9, ZGRF1, ZIC4, ZMIZ2, ZNF10, ZNF107, ZNF155, ZNF169, ZNF207, ZNF214, ZNF3, ZNF311, ZNF354A, ZNF358, ZNF407, ZNF501, ZNF554, ZNF561, ZNF644, ZNF724, ZNF726, ZNF76, ZNF80, ZNF816, ZNF816-ZNF321P, ZNF836, ZSWIM4, ZXDB, ZYG11A
Column: 41467_2022_29655_MOESM5_ESM.xlsx-M-Rpool-Unnamed_47
Caption: of AKT1 results in a more dramatic reversion of resistance in M-R cells (Fig. **3**)  Supplementary Dataset 3

Genes (1154): AAMP, ABCA1, ABCA10, ABCA12, ABCA13, ABCA7, ABCB11, ABCF1, ABHD8, ABL1, ACACB, ACAD9, ACAP2, ACIN1, ACSM2A, ACTB, ACTN2, ADAM11, ADAMTS20, ADAMTSL3, ADAMTSL4, ADAP1, ADCY4, ADGRA3, ADGRB3, ADGRE5, ADGRF3, ADGRG4, ADGRL1, ADGRL2, AFG2A, AGO1, AHNAK, AIDA, AIMP1, AIP, AK7, AKAP9, AKR1C4, AKT1, ALDH16A1, ALG13, ALKBH1, ALS2, AMBN, AMOTL2, AMT, ANGEL1, ANGPTL4, ANK2, ANKFN1, ANKHD1, ANKHD1-EIF4EBP3, ANKRD12, ANKRD17, ANKRD18B, ANKRD30A, ANKRD36, ANKRD36C, ANKRD55, ANKRD6, ANKRD7, ANLN, ANO1, ANO5, ANPEP, ANXA7, AOPEP, AP3B1, AP4B1, APAF1, APPL1, ARFGEF1, ARGLU1, ARHGAP24, ARHGAP45, ARHGEF18, ARID4B, ARSL, ASNS, ATAD2, ATAD2B, ATE1, ATF2, ATG14, ATG2B, ATIC, ATP11B, ATXN7, BAHD1, BAZ2B, BCL9L, BCR, BEND5, BIRC6, BLTP1, BMP1, BMP2K, BNC2, BPTF, BRAP, BRINP1, BSND, BTBD7, C10orf88, C16orf89, C1QBP, C1QTNF9B, C1R, C2CD5, C5, C9orf43, CABIN1, CACNA1C, CACNA1G, CACNA2D1, CACNB2, CAMK2D, CAND1, CAPN15, CARD11, CASD1, CASP4, CATSPERT, CBLL1, CCDC181, CCDC191, CCDC40, CCDC62, CCDC66, CCDC82, CCDC87, CCDC9, CCDC90B, CCDC9B, CCSER2, CCZ1B, CD19, CD1B, CD200R1, CD37, CDC42BPA, CDHR4, CDIN1, CDK11A, CDK19, CDK5RAP2, CDKL5, CDON, CDS1, CEACAM8, CELF5, CEMIP, CEP164, CEP170B, CEP192, CEP290, CEP295, CEP350, CEP57, CEP70, CEP78, CFAP210, CFAP221, CFAP57, CHKB, CHL1, CHMP1A, CHRM2, CHRM3, CHUK, CIMAP2, CIMIP2A, CIROZ, CLASP2, CLCA4, CLCC1, CLDN18, CLEC16A, CLK1, CLPB, CLSTN1, CMSS1, CMTR2, CNOT4, CNST, CNTN4, CNTN5, CNTNAP1, CNTNAP3B, CNTNAP4, COA8, COG2, COL15A1, COL21A1, COL3A1, COL4A1, COL5A2, COL5A3, COL6A6, COL7A1, COL8A2, COMMD3, COMMD3-BMI1, COPG2, CORO7, CORO7-PAM16, CPA3, CPAP, CPB1, CPLANE1, CPNE2, CPOX, CPSF1, CPSF3, CPSF7, CPT1A, CRACR2A, CRB1, CRELD1, CSF2RB, CSMD1, CSN3, CSNK2A1, CSPG4, CSPG5, CTAGE8, CTDP1, CTDSPL, CTH, CTPS1, CTTNBP2, CUX2, CWC27, CYB5R5, CYBB, CYLD, CYP26A1, CYP27C1, CYP2B6, CYP4B1, CYP7A1, CYSLTR1, CYTH1, DAB2IP, DAD1, DAP3, DAW1, DCAF1, DCAF13, DCBLD1, DCDC1, DCHS1, DCK, DCTN1, DCUN1D1, DCUN1D4, DDX10, DDX50, DDX51, DENND10, DGCR8, DGKG, DHPS, DHX16, DHX29, DHX30, DHX38, DIDO1, DISP3, DIXDC1, DKK1, DKKL1, DLGAP5, DNAAF9, DNAH1, DNAH8, DNAI4, DNAJA1, DNAJA4, DNAJC1, DPP10, DPP7, DPPA4, DPYD, DROSHA, DSC3, DST, DTD1, DTX3, DYNC2H1, DYNC2I1, DYSF, DZIP1L, E2F1, EEA1, EEF1B2, EFCAB3, EGFL6, EID2, EIF1AX, EIF2AK1, EIF2AK3, EIF4A1, EIF4G1, ELAPOR1, ELAVL3, ELMO1, EPB41L4A, EPCAM, EPHA4, EPHB1, EPHX1, EPPK1, EPRS1, ERBB4, ERC2, EREG, ERP44, ESCO2, ESRRA, EVC2, EXOSC3, EXPH5, EYA1, F12, FAAP100, FAM13C, FAM167B, FAM186B, FANCE, FANCI, FANCM, FASTK, FAT4, FBN1, FBN2, FBXL3, FBXO5, FBXO9, FCGR3B, FGFR1OP2, FGFR2, FGFR4, FILIP1L, FIRRM, FLACC1, FLG, FLT4, FMN1, FMN2, FMR1NB, FNDC3B, FOLH1, FOXA3, FOXK1, FOXP1, FPGT-TNNI3K, FREM2, FRMD6, FSIP1, FUS, GABPB1, GABRB2, GADD45G, GAL3ST3, GALR2, GARIN4, GASK1A, GATAD2B, GBA1, GDI1, GGPS1, GLB1L2, GLS2, GNAT3, GNB1L, GOLGA4, GOLGB1, GORASP1, GP2, GPCPD1, GPD1L, GPI, GPR107, GPR18, GPR39, GRAMD4, GRB7, GREB1, GRIK1, GRIN1, GRM6, GSAP, GTF2IRD1, GTPBP4, GUCY2D, GZMA, H2AC20, H2BC15, HACD3, HAPSTR1, HAS2, HCST, HEATR5A, HEATR5B, HEATR9, HECTD1, HECTD4, HELQ, HENMT1, HERC1, HGSNAT, HHAT, HHLA1, HHLA2, HINFP, HIPK1, HIVEP3, HMCN1, HMGB3, HMGCR, HNRNPA0, HOGA1, HOXA13, HOXC10, HOXC8, HOXD8, HPDL, HSDL1, HSDL2, HSP90AB1, HTR2A, IARS2, IFFO2, IFT54, IFT74, IGF2R, IGFLR1, IGSF23, IGSF9, IK, IL1RAPL1, IL32, IL36R, IL40, IL6ST, ILF3, IMPDH1, INSR, INTS14, IPO11, IQSEC1, IQUB, ISLR, IST1, ITGA4, ITIH6, ITPR1, ITPR2, IWS1, JAKMIP2, JARID2, JKAMP, JPH1, JTB, KANK2, KAT6A, KCND1, KCNG1, KCNH2, KCNIP4, KCNQ2, KCNU1, KDM3A, KDM5A, KDM5B, KDM6B, KDM7A, KHSRP, KIAA0825, KIAA1217, KIF13B, KIF14, KIF18B, KIF1A, KIF21A, KIF24, KIF6, KLHL29, KLHL31, KLHL36, KLK1, KMT2C, KNCN, KRABD4, KRT13, KRT16, KRT26, KRT32, KRT39, KRT74, KRTAP10-6, KRTAP4-11, L2HGDH, LAMA1, LAMA5, LAMC3, LARP4, LARP6, LARS2, LGALS4, LGR4, LHCGR, LIMK1, LIX1L, LMCD1, LNPK, LONRF2, LOXL2, LRP1B, LRRC23, LRRC41, LRRC49, LRRN4, LTB4R, LTBP1, LYST, MACF1, MAEL, MAGI1, MAGI2, MALRD1, MAN2C1, MAP4K1, MAP6, MAP9, MAPK4, MAPKBP1, MARCHF6, MARCHF8, MARCO, MARK1, MAS1L, MAST2, MATCAP1, MAU2, MCCC2, MCF2L2, MCM3AP, MDC1, MDM4, MDP1, ME1, ME3, MED12L, MED13, MED13L, MED23, MELTF, MEPCE, METAP2, METTL25, MEX3A, MEX3B, MFSD1, MITF, MKI67, MKLN1, MND1, MNDA, MNT, MON2, MPHOSPH9, MRC1, MRPL46, MRPS10, MRPS14, MRPS5, MST1, MST1R, MTERF3, MTHFD1L, MTMR11, MTMR4, MTMR6, MTUS1, MUC12, MUC17, MUC21, MUC3A, MUC4, MUC6, MVB12A, MYBPC1, MYH1, MYH4, MYLK3, MYO10, MYO15A, MYO1B, MYO3A, MYO5A, MYO6, N4BP3, NAA30, NAT10, NAV3, NBEA, NBPF9, NCBP3, NCKAP5, NCOA2, NCOA6, NDRG3, NDUFA13, NDUFA2, NDUFAF5, NEB, NEDD4, NEDD8-MDP1, NEK3, NEK7, NELL1, NEMF, NEXMIF, NEXN, NF1, NFATC4, NFRKB, NFU1, NHSL1, NIM1K, NIN, NIPBL, NIPSNAP2, NLE1, NLGN3, NLRP14, NLRP2, NLRP3, NME8, NOD1, NOX1, NOXA1, NPNT, NPR2, NPR3, NR6A1, NSD3, NSRP1, NT5DC1, NT5E, NUDCD1, NUDT1, NUFIP2, NUMB, NUP153, NUP210L, NUP85, NUP88, NUP98, NVL, NXPE3, OBSCN, ODAPH, OIT3, OR10H3, OR1M1, OR2J2, OR2M2, OR51A2, OR51A4, OR51G1, OR51Q1, OR5D16, OR7G3, OR9G4, OSBPL5, PACS2, PALB2, PAM, PAN2, PANX1, PARM1, PARP1, PARPBP, PATJ, PCDH15, PCDH17, PCDHB8, PCDHGB2, PCGF3, PCK2, PCLO, PCM1, PCNX2, PCOLCE, PCSK9, PDLIM7, PDS5B, PDSS1, PDXDC1, PER1, PER2, PFKFB3, PFKM, PFN2, PFN3, PHAF1, PHF11, PHF8, PHGDH, PHKA2, PHKB, PHYHD1, PHYHIPL, PIAS2, PIGR, PIH1D2, PIM3, PIWIL1, PKHD1, PKP1, PLA2R1, PLCD1, PLCL2, PLD2, PLEKHA7, PLEKHF2, PLEKHG1, PLEKHG2, PLEKHH2, PLK2, PLXNB1, PML, PNISR, PNMA8B, PNPLA7, POGZ, POLA1, POLR3A, POP1, POSTN, PPA2, PPARG, PPEF1, PPIG, PPP1R13B, PPP1R14C, PPP1R16A, PPP1R26, PPP2CB, PPP2R5E, PPP3CB, PPP4R4, PRAMEF19, PRDM10, PRDM16, PRDM9, PREX2, PRF1, PRG4, PRICKLE2, PRKACG, PRKAG1, PRKCE, PRKDC, PRMT1, PROM1, PROX1, PRPF19, PRR5, PRRC2B, PSD, PSD3, PSMB5, PSMB7, PSTPIP2, PTBP1, PTGES3, PTGS2, PTH1R, PTK2, PTPN13, PTPRD, PTPRK, PTPRN2, PTPRT, PTPRU, PTX4, PUM3, PWP1, PWWP2A, PYGM, QSOX1, R3HDM4, RAB34, RACGAP1, RAD23A, RAD50, RAD54L2, RAD9A, RAI1, RAI2, RANBP9, RAP1B, RARS2, RB1CC1, RBBP5, RBL1, RBM14, RBM15, RBM19, RBM27, RBM6, RC3H1, RCN1, RELL2, RELN, RERG, REV3L, RFC3, RFX7, RGPD3, RGS1, RGS3, RGS8, RHD, RIMS2, RLN1, RNF103, RNF103-CHMP3, RNF139, RNF17, RNF180, RNF20, RPGRIP1, RPL36A, RPL36A-HNRNPH2, RPL7L1, RRAS2, RRP15, RS1, RSPO1, RSRC2, RTBDN, RTKN, RTL1, RUFY3, RYR2, SALL2, SAMD9L, SAP130, SBF1, SC5D, SCAF1, SCAPER, SCN1A, SCN4A, SCN7A, SDC2, SEC22C, SEMA3D, SEMA4G, SEMA6A, SENP1, SEPTIN10, SEPTIN7, SESN3, SETBP1, SETD5, SETD7, SETDB1, SF3A2, SFTPB, SH2B3, SH2D4A, SH3GLB1, SHF, SIGLEC1, SIGLEC14, SIN3B, SIPA1L1, SIPA1L2, SLC10A1, SLC12A4, SLC12A6, SLC12A8, SLC17A7, SLC19A2, SLC22A10, SLC23A3, SLC24A3, SLC25A24, SLC25A47, SLC26A8, SLC27A1, SLC30A1, SLC35F5, SLC37A1, SLC38A11, SLC47A2, SLC4A10, SLC4A11, SLC4A1AP, SLC4A8, SLC6A17, SLC6A2, SLC9A3, SLC9A9, SLC9B2, SLCO1B3, SLCO3A1, SLF1, SLITRK6, SLK, SMAD1, SMARCC2, SNAPC2, SNAPC4, SNTN, SOCS3, SORBS1, SOS1, SP100, SP110, SP140L, SP4, SPAG17, SPAG9, SPATA1, SPATA22, SPATA2L, SPATA7, SPCS3, SPEM2, SPG11, SPINT1, SPNS2, SPON1, SPRY2, SPTBN5, SRC, SREK1, SRGAP1, SRGAP2, SRSF7, SSBP2, STARD10, STARD8, STAT1, STAU2, STK39, STK4, STOX1, STRIP1, STT3A, STX1A, SUCLG1, SUPT16H, SVEP1, SVIL, SYNE1, SYNE2, SYNJ1, SYNPO2, SYT9, TACC2, TACR3, TADA3, TAF1A, TAF4, TANC2, TARBP1, TBC1D12, TBC1D22B, TBC1D23, TBC1D30, TBC1D31, TBCCD1, TBL3, TBX6, TCAIM, TCERG1, TCHH, TDP1, TEAD4, TENT5A, TESK1, TEX13A, TFR2, TG, TGFBRAP1, THSD7B, TIAM2, TIMELESS, TIPIN, TKT, TLK1, TLL2, TLR4, TM2D1, TM4SF1, TM4SF18, TMEM132E, TMEM169, TMEM219, TMEM39A, TMPRSS15, TMPRSS7, TMTC3, TNFRSF13B, TNIP1, TNNI3K, TNRC18, TNRC6C, TNS1, TOGARAM1, TOMM70, TOR4A, TP53, TP53INP2, TPR, TPTE2, TRAF3IP2, TRAF3IP3, TRAF5, TRAPPC6B, TRIM67, TRIM77, TRIP11, TRPA1, TRPM7, TRPV2, TRRAP, TSHB, TSKS, TSPEAR, TSSK3, TTC17, TTK, TTN, TUBD1, TULP3, TUT7, TXNDC9, TXNRD3, UBA2, UBE2K, UBE2Q1, UBE3C, UCHL1, UCK2, UCKL1, UGT2B28, UHRF2, ULBP1, ULK3, ULK4, UNC13B, UNC79, UNC80, UPF2, URB1, UROC1, USH2A, USP13, USP20, USP37, USP4, USP48, USP8, UTP18, UXS1, VHLL, VIM, VIPR2, VLDLR, VPS11, VPS13A, VPS13B, VPS13C, VPS35L, VPS50, VPS51, VRK2, VSTM1, VWCE, VWDE, WASHC4, WASL, WDR11, WDR12, WDR26, WDR3, WDR31, WDR33, WEE2, WHAMM, WNK1, WNK4, WNT11, WRN, XIRP2, XKR7, YARS1, YEATS2, YTHDC2, ZBTB14, ZBTB25, ZBTB7A, ZC2HC1B, ZC3H12A, ZC3H3, ZC3H7A, ZDBF2, ZFP2, ZFR, ZFYVE16, ZFYVE9, ZIC4, ZNF100, ZNF107, ZNF155, ZNF169, ZNF207, ZNF214, ZNF3, ZNF30, ZNF311, ZNF354A, ZNF358, ZNF407, ZNF460, ZNF462, ZNF501, ZNF518B, ZNF569, ZNF592, ZNF618, ZNF644, ZNF701, ZNF726, ZNF729, ZNF76, ZNF80, ZNF831, ZNF850, ZNF875, ZSWIM2, ZSWIM4, ZXDB, ZYG11A
Column: 41467_2022_29655_MOESM5_ESM.xlsx-M-R3-Unnamed_38
Caption: of AKT1 results in a more dramatic reversion of resistance in M-R cells (Fig. **3**)  Supplementary Dataset 3

Genes (1157): AAMP, ABCA1, ABCA10, ABCA12, ABCA13, ABCA7, ABCB11, ABCF1, ABHD8, ABL1, ACACB, ACAD9, ACAP2, ACIN1, ACSM2A, ACTB, ACTN2, ADAM11, ADAMTS20, ADAMTSL3, ADAMTSL4, ADAP1, ADCY4, ADGRA3, ADGRB3, ADGRF3, ADGRG4, ADGRL1, ADGRL2, AFG2A, AGAP9, AGO1, AHNAK, AIDA, AIMP1, AIP, AK7, AKAP9, AKR1C4, AKT1, ALDH16A1, ALG13, ALKBH1, ALS2, AMBN, AMOTL2, AMT, ANGEL1, ANGPTL4, ANK2, ANKFN1, ANKHD1, ANKHD1-EIF4EBP3, ANKRD12, ANKRD17, ANKRD18B, ANKRD30A, ANKRD36, ANKRD36C, ANKRD55, ANKRD6, ANKRD7, ANLN, ANO1, ANO5, ANPEP, ANXA7, AOPEP, AP3B1, AP4B1, APAF1, APPL1, ARFGEF1, ARGLU1, ARHGAP24, ARHGAP45, ARHGEF18, ARID4B, ARSL, ASNS, ATAD2, ATAD2B, ATE1, ATF2, ATG14, ATG2B, ATIC, ATP11B, ATXN7, BAHD1, BAZ2B, BCL9L, BCR, BEND5, BIRC6, BLTP1, BMP1, BMP2K, BNC2, BPTF, BRAP, BRINP1, BSND, BTBD7, C10orf88, C16orf89, C1QBP, C1QTNF9B, C1R, C1S, C2CD5, C5, C9orf43, CABIN1, CACNA1C, CACNA1G, CACNA2D1, CACNB2, CALCB, CAMK2D, CAND1, CAPN15, CARD11, CASD1, CASP4, CATSPERT, CBLL1, CCDC181, CCDC191, CCDC40, CCDC62, CCDC66, CCDC82, CCDC87, CCDC9, CCDC90B, CCDC9B, CCSER2, CCZ1B, CD19, CD1B, CD200R1, CD37, CDC42BPA, CDHR4, CDIN1, CDK11A, CDK19, CDK5RAP2, CDKL5, CDON, CDS1, CEACAM8, CELF5, CEMIP, CEP164, CEP170B, CEP192, CEP290, CEP295, CEP350, CEP57, CEP70, CEP78, CFAP210, CFAP221, CFAP57, CHKB, CHL1, CHMP1A, CHRM2, CHRM3, CHUK, CIMAP2, CIMIP2A, CIROZ, CLASP2, CLCA4, CLCC1, CLDN18, CLEC16A, CLK1, CLPB, CLSTN1, CMSS1, CMTR2, CNOT4, CNST, CNTN4, CNTN5, CNTNAP1, CNTNAP3B, CNTNAP4, COA8, COG2, COL15A1, COL21A1, COL3A1, COL4A1, COL5A2, COL5A3, COL6A6, COL7A1, COL8A2, COMMD3, COMMD3-BMI1, COPG2, CORO7, CORO7-PAM16, CPA3, CPAP, CPB1, CPLANE1, CPNE2, CPOX, CPSF1, CPSF3, CPSF7, CPT1A, CRACR2A, CRB1, CRELD1, CSF2RB, CSMD1, CSN3, CSNK2A1, CSPG4, CSPG5, CTAGE8, CTDP1, CTDSPL, CTH, CTPS1, CTTNBP2, CUX2, CWC27, CYB5R5, CYBB, CYLD, CYP26A1, CYP27C1, CYP2B6, CYP4B1, CYP7A1, CYSLTR1, CYTH1, DAB2IP, DAD1, DAP3, DAW1, DCAF1, DCAF13, DCBLD1, DCDC1, DCHS1, DCK, DCTN1, DCUN1D1, DCUN1D4, DDX10, DDX50, DDX51, DENND10, DGCR8, DGKG, DHPS, DHX16, DHX29, DHX30, DHX38, DIDO1, DISP3, DIXDC1, DKK1, DKKL1, DLGAP5, DNAAF9, DNAH1, DNAH8, DNAI4, DNAJA1, DNAJA4, DNAJC1, DPP10, DPP7, DPPA4, DPYD, DROSHA, DSC3, DST, DTD1, DTX3, DYNC2H1, DYNC2I1, DYSF, DZIP1L, E2F1, EEA1, EEF1B2, EFCAB3, EGFL6, EID2, EIF1AX, EIF2AK1, EIF2AK3, EIF4A1, EIF4G1, ELAPOR1, ELAVL3, ELMO1, EPB41L4A, EPCAM, EPHA4, EPHB1, EPHX1, EPPK1, EPRS1, ERBB4, ERC2, EREG, ERP44, ESCO2, ESRRA, EVC2, EXOSC3, EXPH5, EYA1, F12, FAAP100, FAM13C, FAM167B, FAM186B, FANCE, FANCI, FANCM, FASTK, FAT4, FBN1, FBN2, FBXL3, FBXO5, FBXO9, FCGR3B, FGFR1OP2, FGFR2, FGFR4, FILIP1L, FIRRM, FLACC1, FLG, FLT4, FMN1, FMN2, FMR1NB, FNDC3B, FOLH1, FOXA3, FOXK1, FOXP1, FPGT-TNNI3K, FREM2, FRMD6, FSIP1, FUS, GABPB1, GABRB2, GADD45G, GAL3ST3, GALR2, GARIN4, GASK1A, GATAD2B, GBA1, GDI1, GGPS1, GLB1L2, GLS2, GNAT3, GNB1L, GOLGA4, GOLGB1, GORASP1, GP2, GPCPD1, GPD1L, GPI, GPR107, GPR18, GPR39, GRAMD4, GRB7, GREB1, GRIK1, GRIN1, GRM6, GSAP, GTF2IRD1, GTPBP4, GUCY2D, GZMA, H2AC20, H2BC15, HACD3, HAPSTR1, HAS2, HCST, HEATR5A, HEATR5B, HEATR9, HECTD1, HECTD4, HELQ, HENMT1, HERC1, HGSNAT, HHAT, HHLA1, HHLA2, HINFP, HIPK1, HIVEP3, HMCN1, HMGB3, HMGCR, HNRNPA0, HOGA1, HOXA13, HOXC10, HOXC8, HOXD8, HPDL, HSDL1, HSDL2, HSP90AB1, HTR2A, IARS2, IFFO2, IFT54, IFT74, IGF2R, IGFLR1, IGSF23, IGSF9, IK, IL1RAPL1, IL32, IL36R, IL40, IL6ST, ILF3, IMPDH1, INSR, INTS14, IPO11, IQSEC1, IQUB, ISLR, IST1, ITGA4, ITIH6, ITPR1, ITPR2, IWS1, JAKMIP2, JARID2, JKAMP, JPH1, JTB, KANK2, KAT6A, KCND1, KCNG1, KCNH2, KCNIP4, KCNQ2, KCNU1, KDM3A, KDM5A, KDM5B, KDM6B, KDM7A, KHSRP, KIAA0825, KIAA1217, KIF13B, KIF14, KIF18B, KIF1A, KIF21A, KIF24, KIF6, KLHL29, KLHL31, KLHL36, KLK1, KMT2C, KNCN, KRABD4, KRT13, KRT16, KRT26, KRT32, KRT39, KRT74, KRTAP10-6, KRTAP4-11, L2HGDH, LAMA1, LAMA5, LAMC3, LARP4, LARP6, LARS2, LCOR, LGALS4, LGR4, LHCGR, LIMK1, LIX1L, LMCD1, LNPK, LONRF2, LOXL2, LRP1B, LRRC23, LRRC41, LRRC49, LRRN4, LTB4R, LTBP1, LYST, MACF1, MAEL, MAGI1, MAGI2, MALRD1, MAN2C1, MAP4K1, MAP6, MAP9, MAPK4, MAPKBP1, MARCO, MARK1, MAS1L, MAST2, MATCAP1, MAU2, MCCC2, MCF2L2, MCM3AP, MDC1, MDM4, MDP1, ME1, ME3, MED12L, MED13, MED13L, MED23, MELTF, MEPCE, METAP2, METTL25, MEX3A, MEX3B, MFSD1, MITF, MKI67, MKLN1, MND1, MNDA, MNT, MON2, MPHOSPH9, MRC1, MRPL46, MRPS10, MRPS14, MRPS5, MST1, MST1R, MT-ND1, MTERF3, MTHFD1L, MTMR11, MTMR4, MTMR6, MTUS1, MUC12, MUC17, MUC21, MUC3A, MUC4, MUC6, MVB12A, MYBPC1, MYH1, MYH4, MYLK3, MYO10, MYO15A, MYO1B, MYO3A, MYO5A, MYO6, N4BP3, NAA30, NAT10, NAV3, NBEA, NBPF9, NCBP3, NCKAP5, NCOA2, NCOA6, NDRG3, NDUFA13, NDUFA2, NDUFAF5, NEB, NEDD4, NEDD8-MDP1, NEK3, NEK7, NELL1, NEMF, NEXMIF, NEXN, NF1, NFATC4, NFRKB, NFU1, NHSL1, NIM1K, NIN, NIPBL, NIPSNAP2, NLE1, NLGN3, NLRP14, NLRP2, NLRP3, NME8, NOD1, NOX1, NOXA1, NPNT, NPR2, NPR3, NR6A1, NSD3, NSRP1, NT5DC1, NT5E, NUDCD1, NUDT1, NUFIP2, NUMB, NUP153, NUP210L, NUP85, NUP88, NUP98, NVL, NXPE3, OBSCN, ODAPH, OIT3, OR10H3, OR1M1, OR2J2, OR2M2, OR51A2, OR51A4, OR51G1, OR51Q1, OR5D16, OR7G3, OR9G4, OSBPL5, PACS2, PALB2, PAM, PAN2, PANX1, PARM1, PARP1, PARPBP, PATJ, PCDH15, PCDH17, PCDHB8, PCDHGB2, PCGF3, PCK2, PCLO, PCM1, PCNX2, PCOLCE, PCSK9, PDLIM7, PDS5B, PDSS1, PDXDC1, PER1, PER2, PFKFB3, PFKM, PFN2, PFN3, PHAF1, PHF11, PHF8, PHGDH, PHKA2, PHKB, PHYHD1, PHYHIPL, PIAS2, PIGR, PIH1D2, PIM3, PIWIL1, PKHD1, PKP1, PLA2R1, PLCD1, PLCL2, PLD2, PLEKHA7, PLEKHF2, PLEKHG1, PLEKHG2, PLEKHH2, PLK2, PLPPR3, PLXNB1, PML, PNISR, PNMA8B, PNPLA7, POGZ, POLA1, POLR3A, POP1, POSTN, PPA2, PPARG, PPEF1, PPIG, PPP1R13B, PPP1R14C, PPP1R16A, PPP1R26, PPP2CB, PPP2R5E, PPP3CB, PPP4R4, PRAMEF19, PRDM10, PRDM16, PRDM9, PREX2, PRF1, PRG4, PRICKLE2, PRKACG, PRKAG1, PRKCE, PRKDC, PRMT1, PROM1, PROX1, PRPF19, PRR5, PRRC2B, PSD, PSD3, PSMB5, PSMB7, PSTPIP2, PTBP1, PTGES3, PTGS2, PTH1R, PTK2, PTPN13, PTPRD, PTPRK, PTPRN2, PTPRT, PTPRU, PTX4, PUM3, PWP1, PWWP2A, PYGM, QSOX1, R3HDM4, RAB34, RACGAP1, RAD23A, RAD50, RAD54L2, RAD9A, RAI1, RAI2, RANBP9, RAP1B, RARS2, RB1CC1, RBBP5, RBL1, RBM14, RBM15, RBM19, RBM27, RBM6, RC3H1, RCN1, RELL2, RELN, RERG, REV3L, RFC3, RFX7, RGPD3, RGS1, RGS3, RGS8, RHD, RIMS2, RLN1, RNF103, RNF103-CHMP3, RNF139, RNF17, RNF180, RNF20, RPGRIP1, RPL36A, RPL36A-HNRNPH2, RPL7L1, RRAS2, RRP15, RS1, RSPO1, RSRC2, RTBDN, RTKN, RTL1, RUFY3, RYR2, SALL2, SAMD9L, SAP130, SBF1, SC5D, SCAF1, SCAPER, SCN1A, SCN4A, SCN7A, SDC2, SEC22C, SELENOV, SEMA3D, SEMA4G, SEMA6A, SENP1, SESN3, SETBP1, SETD5, SETD7, SETDB1, SF3A2, SFTPB, SH2B3, SH2D4A, SH3GLB1, SHF, SIGLEC1, SIGLEC14, SIN3B, SIPA1L1, SIPA1L2, SLC10A1, SLC12A4, SLC12A6, SLC12A8, SLC17A7, SLC19A2, SLC22A10, SLC23A3, SLC24A3, SLC25A24, SLC25A47, SLC26A8, SLC27A1, SLC30A1, SLC35F5, SLC37A1, SLC38A11, SLC47A2, SLC4A10, SLC4A11, SLC4A1AP, SLC4A8, SLC6A17, SLC6A2, SLC9A3, SLC9A9, SLC9B2, SLCO1B3, SLCO3A1, SLF1, SLITRK6, SLK, SMAD1, SMARCC2, SNAPC2, SNAPC4, SNTN, SOCS3, SORBS1, SOS1, SP100, SP110, SP140L, SP4, SPAG17, SPAG9, SPATA1, SPATA22, SPATA2L, SPATA7, SPCS3, SPEM2, SPG11, SPINT1, SPNS2, SPON1, SPRY2, SPTBN5, SRC, SREK1, SRGAP1, SRGAP2, SRSF7, SSBP2, STARD10, STARD8, STAT1, STAU2, STK39, STK4, STOX1, STRIP1, STT3A, STX1A, SUCLG1, SUPT16H, SVEP1, SVIL, SYNE1, SYNE2, SYNJ1, SYNPO2, SYT9, TACC2, TACR3, TADA3, TAF1A, TAF4, TANC2, TARBP1, TBC1D12, TBC1D22B, TBC1D23, TBC1D30, TBC1D31, TBCCD1, TBL3, TBX6, TCAIM, TCERG1, TCHH, TDP1, TEAD4, TENT5A, TESK1, TEX13A, TFR2, TG, TGFBRAP1, THSD7B, TIAM2, TIMELESS, TIPIN, TKT, TLK1, TLL2, TLR4, TM2D1, TM4SF1, TM4SF18, TMEM132E, TMEM169, TMEM219, TMEM39A, TMPRSS15, TMPRSS7, TMTC3, TNFRSF13B, TNIP1, TNNI3K, TNRC18, TNRC6C, TNS1, TOGARAM1, TOMM70, TOR4A, TP53, TP53INP2, TPR, TPRG1, TPTE2, TRAF3IP2, TRAF3IP3, TRAF5, TRAPPC6B, TRIM67, TRIM77, TRIP11, TRPA1, TRPM7, TRPV2, TRRAP, TSHB, TSKS, TSPEAR, TSSK3, TTC17, TTK, TTN, TUBD1, TULP3, TUT7, TXNDC9, TXNRD3, UBA2, UBE2K, UBE2Q1, UBE3C, UCHL1, UCK2, UCKL1, UGT2B28, UHRF2, ULBP1, ULK3, ULK4, UNC13B, UNC79, UNC80, UPF2, URB1, UROC1, USH2A, USP13, USP20, USP37, USP4, USP48, USP8, UTP18, UXS1, VHLL, VIM, VIPR2, VLDLR, VPS11, VPS13A, VPS13B, VPS13C, VPS35L, VPS50, VPS51, VRK2, VSTM1, VWCE, VWDE, WASHC4, WASL, WDR11, WDR12, WDR26, WDR3, WDR31, WDR33, WEE2, WHAMM, WNK1, WNK4, WNT11, WRN, XIRP2, XKR7, YARS1, YEATS2, YTHDC2, ZBTB14, ZBTB25, ZBTB7A, ZC2HC1B, ZC3H12A, ZC3H3, ZC3H7A, ZDBF2, ZFP2, ZFR, ZFYVE16, ZFYVE9, ZIC4, ZNF100, ZNF107, ZNF155, ZNF169, ZNF207, ZNF214, ZNF3, ZNF30, ZNF311, ZNF354A, ZNF358, ZNF407, ZNF460, ZNF462, ZNF501, ZNF518B, ZNF569, ZNF592, ZNF618, ZNF644, ZNF701, ZNF726, ZNF729, ZNF76, ZNF80, ZNF831, ZNF850, ZNF875, ZSWIM2, ZSWIM4, ZXDB, ZYG11A
Column: 41467_2022_29655_MOESM5_ESM.xlsx-M-R3-Unnamed_45
Caption: of AKT1 results in a more dramatic reversion of resistance in M-R cells (Fig. **3**)  Supplementary Dataset 3

Paper: PMC9019088 (part 3 of 14)
